Paper: PMC6579900
Gene lists read by software from the paper's tables and supplementary files (Rummagene). Names were converted to human gene symbols, whatever the organism studied; row order is not kept.

Column: fonc-09-00489.nxml--Name_of_protein
Caption: general and pathophysiological functions (in cancer) of each of the proteins is summarized in **Table 1**  Summarized features and functions of different MBPsMeCP2MBD1MBD2MBD3MBD4MBD5MBD6SETDB1 (Also known as KMT1E or ESET)SETDB2 (also known as CLLD8)BAZ2A (Also known as TIP5)BAZ2BKaisoZBTB4ZBTB38ZFP57KLF4EGR1WT1UHRF1 (Also known as ICBP90 in human and Np95 in mouse)UHRF2 (Also known as NIRF or Np97)
Genes (13): BAZ2B, EGR1, KLF4, MBD1, MBD2, MBD3, MBD4, MBD5, MBD6, WT1, ZBTB38, ZBTB4, ZFP57
